Paper: PMC7597730
Gene lists read by software from the paper's tables and supplementary files (Rummagene). Names were converted to human gene symbols, whatever the organism studied; row order is not kept.

Column: main.nxml--Gene
Caption: implication of the relevant published references, the promising genes were emphasized and summarized in **Table 4**  The functions of candidate genes identified in this studyCHST111DSG4CABLES11GATA6GREB1LYES1EDN3BCL2L11CDH221
Genes (9): EDN3 CHST11 BCL2L1 CABLES1 DSG4 CDH22 YES1 GATA6 GREB1L

Column: mmc1.xlsx-Table_S3-Table_S3_Candidate_genes_were_noted_from_the_QTLs
Caption: Supplementary Table 1
Genes (30): CACNA1I RPL3 GTPBP1 PDGFB MIEF1 CBX6 SACK1F SUN2 CKAP4 ALDH1L2 CBX7 DNAL4 CHST11 ATF4 SLC41A2 RFX4 TOMM22 JOSD1 SYNGR1 GRAP2 TAB1 CBY1 TCP11L2 NUAK1 MGAT3 WASHC4 TNRC6B POLR3B RPS19BP1 APPL2

Column: mmc1.xlsx-Table_S3-Unnamed_1
Caption: Supplementary Table 1
Genes (80): PPP4R1 TRAPPC8 CD226 DSG2 OSBPL1A COLEC12 CABYR RIOK3 SOCS6 ASXL3 CLUL1 MIB1 THOC1 ROCK1 DSC2 LAMA3 NDC80 TWSG1 YES1 TAF4B PRKDC MC5R TGIF1 KLHL14 HRH4 RTTN CHST9 LPIN2 GAREM1 ZNF521 APCDD1 MEP1B MYL12B CABLES1 NDUFV2 MCM4 RNMT DTNA B4GALT6 SMCHD1 EMILIN2 RNF138 RALBP1 NPC1 UBE2V2 AQP4 TTC39C NOL4 ANKRD12 ADCYAP1 KCTD1 USP14 CCDC178 ANKRD29 VAPA ESCO1 MYOM1 CDH2 LAMA1 TTR IMPACT SS18 EPB41L3 MTCL1 DSG4 MC2R METTL4 CEBPD ABHD3 TYMS ARHGAP28 MAPRE2 MYL12A RAB31 DOK6 GREB1L SLC35D4 GATA6 CCDC102B RBBP8

Column: mmc1.xlsx-Table_S3-Unnamed_2
Caption: Supplementary Table 1
Genes (91): MMP9 NSFL1C HCK DDX27 MAPRE1 SNPH ZNF335 ID1 BPIFB2 BPIFB4 KIAA1755 SIRPA ANGPT4 UBE2C FKBP1A CTSA BPIFB3 ZSWIM3 TMEM74B CTNNBL1 CDK5RAP1 SLC35H1 CSNK2A1 TBC1D20 PDYN CCM2L IRF9 CD40 PCIF1 TPX2 RSPO4 MYLK2 BPI NCOA5 ATP5F1E FOXS1 REM1 RPRD1B KIF3B XKR7 GMEB2 TM9SF4 SOX12 TNNC2 ACOT8 EDN3 TGM2 CTSZ ZSWIM1 ZNF831 CDH22 POFUT1 SNRPB TTLL9 TUBB1 HM13 RTEL1 SNX21 LBP GNAS SLC12A5 PSMF1 NRSN2 DNTTIP1 TNFRSF6B WFDC2 NELFCD PLAGL2 SRXN1 PDRG1 BPIFB6 STMN3 WFDC8 BCL2L1 ASXL1 DNMT3B TCF15 TTI1 STK35 PRELID3B VSTM2L ELMO2 DUSP15 SDCBP2 SLC52A3 FAM110A PLTP RAD21L1 HELZ2 SCRT2 COMMD7
